Paper: PMC7757720
Gene lists read by software from the paper's tables and supplementary files (Rummagene). Names were converted to human gene symbols, whatever the organism studied; row order is not kept.

Column: v1.xml-Table_2-Gene
Genes (8): CTLA4, PDCD1, PRF1, GAPDH, GZMB, CD28, CD8A, FASLG
